Paper: PMC8165957
Gene lists read by software from the paper's tables and supplementary files (Rummagene). Names were converted to human gene symbols, whatever the organism studied; row order is not kept.

Column: 12950_2021_Article_285.nxml--Genes
Caption: were obtained from Generay Biotech Co. Ltd. (Shanghai, China) and are listed in Table **1**  Primers for quantitative real-time PCRCD86iNOSIL-6TNF-αArg1CD206FIZZ1IL-13IL-10GAPDH
Genes (7): IL13, RETNLB, MRC1, IL10, CD86, GAPDH, IL6
